Paper: PMC8557148
Source: Rummagene, which extracts columns of genes from supplementary tables. Genes are given as human symbols even where the study used another organism, and not in the table's order.

Column: 441_2021_3498_MOESM1_ESM.docx-0-
Caption: cell surface markers was performed, and hiCPC aggregates were collected for chondrogenesis (Supplementary Fig. **S1**)  Supplementary file1 (DOCX 2286 KB)
Genes (21): SMAD3, ADAMTS5, SOX5, GAPDH, WWP2, ACAN, NOTCH1, GDF5, SMAD7, COL10A1, SOX6, MMP13, FGFR2, PRG4, SOX9, NFAT5, COL1A1, COL2A1, EPAS1, ALPL, NOTCH3

Column: 441_2021_3498_MOESM1_ESM.docx-1-hiCPCs_week_3_versus_week_5; 441_2021_Article_3498.nxml--hiMSCs_versus_hBMSC_neo-cartilage; 441_2021_Article_3498.nxml--hiMSCs_versus_hPAC_neo-cartilage; 441_2021_Article_3498.nxml--hiCPCs_versus_hPAC_neo-cartilage
Caption: cell surface markers was performed, and hiCPC aggregates were collected for chondrogenesis (Supplementary Fig. **S1**)  Supplementary file1 (DOCX 2286 KB)
Genes (20): FGFR2, SMAD7, SMAD3, SOX6, PRG4, ACAN, ALPL, NFAT5, COL10A1, NOTCH1, COL1A1, EPAS1, MMP13, NOTCH3, SOX9, GDF5, WWP2, COL2A1, SOX5, ADAMTS5
